Source: Rummagene, which extracts columns of genes from supplementary tables. Genes are given as human symbols even where the study used another organism, and not in the table's order.

Genes (5): RPS13 RPS15 RPS16 RPS17 RPS18
Column: bi4c00076_si_001.pdf-1-S11

Genes (7): RPS19 RPS20 RPS21 RPS23 RPS24 RPS25 RPS26
Column: bi4c00076_si_001.pdf-2-S19

Paper: PMC11309001
